Paper: PMC11885630
Source: Rummagene, which extracts columns of genes from supplementary tables. Genes are given as human symbols even where the study used another organism, and not in the table's order.

Column: 41598_2025_92083_MOESM2_ESM.xlsx-TableS1-Table_S1_List_of_46_selected_circadian_rhythms_genes_for_this_study
Genes (45): NR1D2 CLOCK SIRT1 MDM2 RORA GSK3A HLF PRKAG2 CRY1 BHLHE41 TEF CREB1 SIAH2 PER1 NR1D1 PER2 PRKAG1 BTRC TIMELESS NFIL3 CSNK1E FBXW7 PER3 PRKAB2 PRKAG3 CSNK1D RORB NPAS2 DBP CUL1 CIART KAT5 PRKAA2 FBXL3 SKP1 PRKAB1 BHLHE40 KDM8 BMAL1 PAM UBE3A CDK1 PRKAA1 GSK3B CRY2

Column: 41598_2025_92083_MOESM2_ESM.xlsx-Table_S2-Unnamed_6
Genes (38): NFIL3 PRKAA2 RORA CRY1 PRKAG2 CIART CLOCK TIMELESS NR1D2 BMAL1 FBXW7 CREB1 FBXL3 DBP RORB TEF CSNK1E PRKAA1 NPAS2 HLF CUL1 UBE3A SKP1 SIAH2 KDM8 SIRT1 MDM2 GSK3B CSNK1D BHLHE40 PER2 BHLHE41 NR1D1 BTRC PAM PER1 PRKAB2 PER3
